Paper: PMC4939450
Source: Rummagene, which extracts columns of genes from supplementary tables. Genes are given as human symbols even where the study used another organism, and not in the table's order.

Column: fimmu-07-00274.nxml--Gene
Caption: with (i) missing frequency per individual 0.038 (N_MISS = 1) to 0.077 (N_MISS = **2**)  Allelic model of association for IPF risk among four European populationsOR (95% CI) pIL-1αL-1βIL-1βLRRC34TFIL-8FAM13ATLR3TERTIL-13IL-4CDNK1AOBFC1MUC2MUC5BATP11ATP53ACEDPP9
Genes (15): ACE ATP11A DPP9 FAM13A IL13 IL1B IL4 LRRC34 MUC2 MUC5B STN1 TERT TF TLR3 TP53
